Source: Rummagene, which extracts columns of genes from supplementary tables. Genes are given as human symbols even where the study used another organism, and not in the table's order.

Genes (10): CAMP DEFA4 PGLYRP1 LCN2 MMP9 ARG1 ELANE MPO LTF HP
Column: main.nxml--Gene_name
Caption: acentrality and shortest average path length associated with the hub genes are shown in **Table 3**  Identification of top 10 genes based on the features of the networkELANEMPOARG1DEFA4CAMPMMP9LTFLCN2PGLYRP1HP

Paper: PMC7691848
